Source: Rummagene, which extracts columns of genes from supplementary tables. Genes are given as human symbols even where the study used another organism, and not in the table's order.

Genes (8): SDC1 PGK1 NUP43 IL13RA1 P4HA2 AK3 PGAM1 CACNA1H
Column: 12957_2021_Article_2409.nxml--Unnamed_0
Caption: Univariate analysis was applied to analyze the **2**  Univariate and multivariate Cox regression analysis for glycolysis-related genes and respective coefficientGeneAK3CACNA1HIL13RA1NUP43PGK1SDC1

Genes (6): SDC1 IL13RA1 NUP43 PGK1 CACNA1H AK3
Column: 12957_2021_Article_2409.nxml--Multivariate_Cox_regression
Caption: Univariate analysis was applied to analyze the **2**  Univariate and multivariate Cox regression analysis for glycolysis-related genes and respective coefficientGeneAK3CACNA1HIL13RA1NUP43PGK1SDC1

Paper: PMC8487479
